Paper: PMC5645935 (part 1 of 2)
Source: Rummagene, which extracts columns of genes from supplementary tables. Genes are given as human symbols even where the study used another organism, and not in the table's order.

Column: 12943_2017_732_MOESM1_ESM.xlsx-Additional_file_1_Table_S1-Unnamed_1
Caption: and “Stromal_Signature (Resistance To Chemo)” selected from the MsigDB and published profiles (Additional file **1**)  Listing of the Genes included in the signatures used from MSigDB or published literatures. Listing of the detailed genes included in the aforementioned signatures, all of which used for gene set enrichment analysis (GSEA) or single sample GSEA (ssGSEA) analysis were extracted either from MSigDB (http://software.broadinstitute.org/gsea/msigdb/index.jsp) or published literatures. Table S2. Clinicopathological characteristics of our enrolled ovarian cancer patients analysed by immunohistochemistry dichotomised by SNAI2 protein expression levels in carcinoma cells or tumor stromal fibroblasts. The associations between SNAI2 expression level and variant clinicopathological characteristics of ovarian cancer patients were analysed with χ2 test (Fisher’s exact test). Table S3. Univariate and multivariate Cox regression analysis of SNAI2 expression level and overall survival of ovarian cancer patients. The prognostic significance of SNAI2 expression and other clinicopathological variables was first assessed by univariate Cox, followed by multivariate Cox regression analysis regarding to the overall survival time in a cohort of 160 ovarian cancer patients. Table S4. Genes significantly positively correlated with SNAI2 expression in the ‘mesenchymal’ subtype of ovarian TCGA dataset. List of the 111 genes that were calculated significantly positively related with SNAI2 expression in the ‘mesenchymal’ subtype of ovarian TCGA profile, using the R2 Genomic Analysis and Visualization Platform (http://r2.amc.nl). Genes with a Pearson correlation greater than or equal to 0.35 and a p value less than 1% were selected from each cohort. Table S5. Genes significantly positively correlated with Snai2 expression in the ‘C1’ subtype of Tothill’s dataset (GSE9891). List of the 288 genes that were calculated strongly positively correlated with SNAI2 expression in the ‘C1’ subtype of Tothill’s dataset (GSE9891), using the R2 Genomic Analysis and Visualization Platform (http://r2.amc.nl). Genes with a Pearson correlation greater than or equal to 0.4 and a p value less than 1% were selected from each cohort. Table S6. Listing of the 77 Genes included in the calculated ‘Snai2 mesenchymal signature’ of ovarian cancer. Designation of our defined ‘Snai2 mesenchymal signature’ and listing of the 77 genes included in the signature, through Overlapping analysis of the gene set that were calculated positively correlated with SNAI2 expression in the ‘mesenchymal’ subtype of ovarian TCGA profile and the ‘C1’ subtype of Tothill’s dataset (GSE9891). (XLSX 120 kb)
Genes (37): CTTNBP2NL, ABL1, CDH11, ABCA8, ARHGAP1, CD4, ACE2, IGFBP3, CHUK, A2M, EP300, ACOT11, ACAP2, BEX5, MTSS1, ATM, ADAM9, ROCK1, AKT1, DCN, AGRN, LCP2, SERPINB4, ANLN, ABLIM1, SREBF1, AGER, ANGPTL4, SORBS3, ACTA1, TFDP1, F2RL2, CCL2, SPARC, ABI3BP, CCL20, THBS2

Column: 12943_2017_732_MOESM1_ESM.xlsx-Additional_file_1_Table_S1-Unnamed_2
Genes (41): CCR2, ADCY9, GABRA5, ABCC9, F2RL3, APP, CREBBP, FADD, ALS2, CDC25B, COL10A1, ADAM9, MAP2K1, ACTA2, PAPPA, PRKG1, CSF1, CD36, CCND2, NOG, APBB2, ANPEP, APC, CD83, SRC, MTSS1, COL5A1, ACTG2, ABLIM2, ALKBH1, ACAN, DACT1, MYL12B, LSP1, COL16A1, CA12, LCE2C, NUAK2, AIFM1, ACTN1, AKT2

Column: 12943_2017_732_MOESM1_ESM.xlsx-Additional_file_1_Table_S1-Unnamed_3
Genes (43): CD44, CDC25C, COL8A1, HRAS, ARHGEF3, ATP2B1, APC, ADIPOQ, TTN, CLCF1, FADS1, CCN2, AP4E1, ACTN2, ACHE, FYB1, AEBP1, DYNC1LI2, THBS1, MMP14, ARHGDIA, DUSP1, CCL2, ADAMTS1, ABRA, APEX1, TNNC1, SFRP4, ATR, AGFG1, COL11A1, CSF2, IKBKB, CHUK, AGRN, TNF, GPR15LG, AKT3, EHF, MYL9, PCOLCE, NFKBIA, ADORA3

Column: 12943_2017_732_MOESM1_ESM.xlsx-Additional_file_1_Table_S1-Unnamed_4
Genes (43): OLFML2B, CCNB1, IKBKG, COL1A2, APTX, THBS2, ACTN3, SORBS1, GPNMB, CDK1, ACTA1, HMGB1, CXCL1, COL6A1, CTNNA1, PTK2, COL1A1, PLEK, CCL2, CD47, BCL2L1, CAPZA2, EP300, ARHGEF40, BSG, APPBP2, ACYP1, AEBP1, ATRIP, MAP3K7, ANTXR1, S100A8, TP53, ANGPTL7, CXCL10, CXCL12, CBARP, CSF3, GDF7, F2, TIMP2, CROCC, ANXA7

Column: 12943_2017_732_MOESM1_ESM.xlsx-Additional_file_1_Table_S1-Unnamed_5
Genes (41): ASNS, BCL2L1, CCL20, ACTC1, INHBB, ITGA1, LY86, MYOF, CD47, CADM3, PACSIN2, ANTXR2, CD44, DPYSL3, CXCL2, CHAD, IKBKB, PDLIM5, ARC, AUTS2, ASF1A, IL1A, MYL6B, COL6A2, HCK, CCN2, F2R, BGN, CDH19, CDC25B, CBL, AIF1, COL1A2, ADAM19, AGRN, ZFYVE9, CDK2, HLA-DRA, BCL3, CTNNB1, BCAR1

Column: 12943_2017_732_MOESM1_ESM.xlsx-Additional_file_1_Table_S1-Unnamed_6
Genes (43): CDC42EP4, TGFB2, RAF1, COL6A3, CXCL14, ADAM20, AMBN, CBLB, HLA-DRB1, BHLHE40, IL6, BDNF, BCR, F13A1, CD59, LMOD1, CAPZA1, COL11A1, CDK4, CTHRC1, RPS4Y1, ATM, EIF2B1, AREG, DES, ACTL7B, COL3A1, CXCL3, BRCA1, CDC25B, ASPN, CD24, IL10RA, IL1B, INHBC, FGFR3, UTRN, IKBKG, COL10A1, DDR1, PLA2G1B, COL18A1, IL1R1

Column: 12943_2017_732_MOESM1_ESM.xlsx-Additional_file_1_Table_S1-Unnamed_7
Genes (42): TGFB1, CBLC, ATR, PPP1R9B, TUBB4B, CD82, FABP4, ACTN2, PDE4A, HCLS1, COMP, LILRB1, ARHGEF15, DMD, LRP1, COL5A1, IRAK1, ADAMTS3, CCL3, CXCL8, CIC, DSP, FOXF1, IQGAP2, TIMP1, COL11A2, BPGM, GNA12, CDH1, CEBPB, FST, AMELX, C3, IFNA1, ITGA1, CHEK1, BRSK1, CTSK, CAPN1, BGN, SHC1, ROCK1

Column: 12943_2017_732_MOESM1_ESM.xlsx-Additional_file_1_Table_S1-Unnamed_8
Genes (44): CDH6, MAP2K3, MAP3K1, LMOD1, MYH9, CLEC3B, GSN, COL5A2, CDIP1, MAPK14, CDT1, CCND1, ADH1C, IRAK2, AMELY, ACTN3, HGS, DVL3, COL1A1, C11orf96, MEST, MEDAG, CREBBP, ARR3, GCH1, ITGB5, CAPNS1, IFNB1, EGR1, C1R, CHMP1A, LAMA4, BNIP3, CXCL1, S100A9, ATRX, AURKC, MMP2, GPM6B, INHBA, NCKAP1L, CKS2, COL10A1, CASK

Column: 12943_2017_732_MOESM1_ESM.xlsx-Additional_file_1_Table_S1-Unnamed_9
Genes (43): COL16A1, ACTG2, CD2AP, ITGA1, ATXN3, MAP3K14, MAP2K6, MAP3K7, ID4, C1QTNF7, COMP, IFNG, COL1A2, C3orf52, CXCL2, NNMT, GRK2, THBS4, C3, IL13, CAPNS2, CEP55, STOML2, CCND2, DNM1, CDKN1A, CCNA2, MYH11, ASPN, NDN, LAIR1, TPM2, MRGPRX3, MYT1, ARHGAP5, MAPK3, ATAD2B, IFNAR1, FGR, ACTR1A, NEBL, GFPT2, EFNA5

Column: 12943_2017_732_MOESM1_ESM.xlsx-Additional_file_1_Table_S1-Unnamed_10
Genes (43): MAP3K7, ODAPH, CDKN2B, COL6A1, MAP2K1, COL3A1, C1QTNF6, CABP1, MMRN1, CXCL3, ITGB5, IFNAR2, BLM, CHEK1, RB1, RHOA, FOS, CTHRC1, COL2A1, MAP3K14, ARPC1A, KLHL2, CAV1, ACTR1B, BCAN, TAB1, ATF3, IL10, CALD1, IGF1, MYL6, IL6, COL1A1, NCF2, EPHA2, TGFB3, AURKA, ALDH1A3, CCND3, APBB1IP, FCHO1, NFKB2, SPRR2A

Column: 12943_2017_732_MOESM1_ESM.xlsx-Additional_file_1_Table_S1-Unnamed_11
Genes (43): SH2D1A, COL5A3, TP53, MAP3K7, COL3A1, CRKL, ALB, CYBB, MYLK, ACTR2, CP, EPHB2, IL7R, NREP, NFKBIA, MYBPC1, HDAC7, ARHGEF6, MYD88, BGLAP, IRS1, IQGAP1, CACNA2D1, PTPN21, FXYD3, LMOD1, ATF6, SMAD3, IL12A, IL11, CISH, COL1A2, SERPINE1, CXCL3, PIK3CA, CCDC80, CREBBP, CHEK2, CSF2, RND3, FAP, BRCA1, COL6A1

Column: 12943_2017_732_MOESM1_ESM.xlsx-Additional_file_1_Table_S1-Unnamed_12
Genes (44): CXCL8, GSK3B, PTPRC, ATP6V0A2, NFKB1, IGFBP4, ABRA, CD36, LARP1, EPHB4, CSK, COL4A1, CCT3, IL20, WEE1, SMAD4, MYBPC2, CXCL11, BGN, CACHD1, ATP9A, RARRES2, CLCF1, CDH11, ACTR3, HTRA3, COL6A3, MAPK11, ROCK1, GEM, IGF2, NFKBIB, CST1, IL12A, SULF1, KRT19, BRCA2, FN1, DNM1, CIDEA, MYL2, ACTA2, ADGRL3, CXADR

Column: 12943_2017_732_MOESM1_ESM.xlsx-Additional_file_1_Table_S1-Unnamed_13
Genes (43): BTG2, CARTPT, MSR1, MEOX2, CIDEB, E2F8, DNM2, COL4A2, ATXN2, MYH3, CDC42EP3, HBA2, CALCA, FGD1, CYTH2, ITGB1, FGFR1, ADORA1, CNTF, CDC16, IRF1, AIF1L, TWF1, SERPINB3, RND1, NOD1, FNDC1, YWHAH, THBS2, NFKBIA, CALB2, BMPER, IL12B, COL6A3, IL7R, CFH, LTBP1, IL22RA2, TGFBR2, ID1, FYN, SLC25A4, MAPK14

Column: 12943_2017_732_MOESM1_ESM.xlsx-Additional_file_1_Table_S1-Unnamed_14
Genes (42): NFKB1, KRT17, DYRK2, ATP2C1, COL11A1, FSCN1, AMOT, GREM1, EGFR, MYH6, CDK10, CLDN11, IGFBP4, CASP1, PCSK9, CNTFR, IL13, ATXN7, EMILIN1, MYO6, LAPTM5, CCNO, GAS1, IFNL1, ID2, MAF, MYD88, DVL1, MYH11, GRB2, CALD1, TGFB1, CD2AP, NOD2, IFIT1, SKIL, SERPINA9, C3AR1, BSPH1, COL4A4, RELA, DIAPH1

Column: 12943_2017_732_MOESM1_ESM.xlsx-Additional_file_1_Table_S1-Unnamed_15
Genes (42): RPS6KB1, MMP9, CDCP2, EIF2B2, CDKN2D, MYH8, FAP, PDGFRB, NFKB2, BICD2, CDH6, MGRN1, CCL2, HRAS, EEF1E1, NFKB1, TLN1, CD53, TESK2, ENG, ILK, MYO3A, COL4A6, APOE, EPHB3, TGFBR1, RIPK1, RELA, INHBA, IL15, MYLK, CDK13, CREBBP, CLEC2B, IL31RA, KIFC3, OGN, TGM2, CXCL5, GP9, AMPH, EHF

Column: 12943_2017_732_MOESM1_ESM.xlsx-Additional_file_1_Table_S1-Unnamed_16
Genes (40): CDKN2B, ITGA11, RIPK2, PDGFA, ENTREP3, ITGA1, SMAD7, CEBPG, EPB41L5, TGFB2, CHAD, CNRIP1, ANLN, FN1, ACTN2, DST, RHOA, TPM1, MFAP2, EVI2B, MYH11, ITGA4, CD44, FOXN3, IL1B, PLP1, COL5A1, CTNNB1, CDK7, EIF2B3, NUPR1, IL1A, NFKBIA, PTGIS, RPS6KB2, MME, CRLF2, TAB1, AEBP1, LYN

Column: 12943_2017_732_MOESM1_ESM.xlsx-Additional_file_1_Table_S1-Unnamed_17
Genes (42): GSDME, MYH7, ITGB1, SLA, EPPK1, CSF3, CHST11, CUL1, MMP11, ARPC1A, NF2, CAPZA2, CXCL10, EIF2AK3, CNTN1, CHADL, S100A12, CSF2, CENPA, NFKBIE, LUM, SFTPB, TLN1, ACTG1, FASN, MOXD1, GML, ITGBL1, IL2, TLR4, TPM2, NR3C1, PTX3, CD52, TGFB3, DBN1, PDGFRB, MYL1, ITGA5, CIB1, COL5A2, HSPG2

Column: 12943_2017_732_MOESM1_ESM.xlsx-Additional_file_1_Table_S1-Unnamed_18
Genes (41): HUS1, COL5A3, RAE1, MAPK3, RBPMS2, ACTN3, CSNK1D, BGN, FGD2, GABRA2, MYL2, MMP11, CCN2, TPM3, MYO1D, PLAU, IL3, FOS, CDH1, CBX2, CDH2, PLK2, ARPC1B, EIF2B4, CHRNA3, FCHO1, DIO2, ITGB3, ICAM1, TNF, COL10A1, S100B, ITGB2, ERBB3, JUN, ADAM12, CILP, NMI, RELA, CSF2RA, COL5A2

Column: 12943_2017_732_MOESM1_ESM.xlsx-Additional_file_1_Table_S1-Unnamed_19
Genes (43): ID4, TNFAIP3, GAS6, COX7A1, ERBB4, CKS1B, MAP2K1, COL11A1, MYL3, MYH6, SAA1, RAB3B, CXCL12, SMAD3, IL4, VCAM1, ARPC2, CILP2, EIF2B5, ITGB8, INCENP, CLDN14, CBX4, PIAS1, FBLN1, SMAD2, IGF2R, IFI16, GIMAP4, FGD1, LTB4R, CXCL8, TPM4, TGFBI, CSF2RB, NT5E, FYN, COL6A1, RERGL, PTGS2, CSNK1E, CHST1, POSTN

Column: 12943_2017_732_MOESM1_ESM.xlsx-Additional_file_1_Table_S1-Unnamed_20
Genes (40): CLMN, ACTG2, MAP2K2, CSF3, NNMT, SESN2, SMAD3, REL, COCH, KIFAP3, PBX3, ACTA2, IGFBP2, MYO1F, CLDN4, SFRP4, RSPO3, IL5, DCTN3, ECM2, CKB, PI3, PIGU, ERP27, LAMB1, ARPC3, SERPINE1, DDB1, SFRP2, YJU2, COL12A1, TAB1, MYO6, SMAD4, TNFRSF1A, MYL4, GEM, COL6A2, SSH1, PIK3CG

Column: 12943_2017_732_MOESM1_ESM.xlsx-Additional_file_1_Table_S1-Unnamed_21
Genes (41): HCLS1, MMP1, MYH9, COL14A1, CNR1, IL6, SOCS1, MAPK3, AGPAT2, MAPK1, MYL6, CSF3R, ARPC4, COL10A1, CNNM4, CEP290, CCL25, IGFBP3, SMARCD3, TNFRSF1B, PKIG, NID2, ESRP1, APOA5, MRAS, TCN1, SCRG1, VCL, POSTN, COL6A3, PIK3R1, CLN8, H2AC6, RELB, SPARC, FCGR2A, NAE1, COL1A2, TAB2, TGFBR1, DDB2

Column: 12943_2017_732_MOESM1_ESM.xlsx-Additional_file_1_Table_S1-Unnamed_22
Genes (41): TAB3, SOCS2, PXN, CNTN1, COL15A1, COL11A1, DCTN2, ABRA, MNDA, TGFBR2, MYLK, IL7, OTUB2, IGFBP5, CALD1, ERCC1, CXCR4, COL4A6, CCNE1, ARPC5, MS4A4A, NBN, ADAM12, MAPK3, CSH1, FOLR1, COL6A6, SSH2, MMP11, IFI6, TRADD, RBL2, SULF1, OLFM1, SYNM, PLEC, H2BC21, SDC4, PCOLCE, S1PR3, THY1

Column: 12943_2017_732_MOESM1_ESM.xlsx-Additional_file_1_Table_S1-Unnamed_23
Genes (40): AVIL, CCN4, CCL2, ITGA3, ERCC2, PFN1, IL2RG, COL11A2, ARF6, CCNA1, SOCS3, THBS2, COL16A1, APOC1, COMP, HTRA1, SMAD4, COL6A2, TLR2, TMEM156, VIT, MAPK8, MMP17, NEK11, TNFAIP2, PPP1R15A, NEB, FOXN3, CALM1, PPL, CTF1, ARPC1A, DHRS3, SNAI2, CHRNA7, CDC25A, COL10A1, HLA-F, TRAF6, CXCL8

Column: 12943_2017_732_MOESM1_ESM.xlsx-Additional_file_1_Table_S1-Unnamed_24
Genes (36): IFI44L, SOCS6, EP300, DAG1, TNNT2, HSPA1A, ITGB2, C1QTNF3, DLX6, PPP1R12B, INA, BIN1, COL1A2, COL1A1, TNC, PCBP4, ERCC3, ARPC4, VCAN, CDC6, ODAPH, LTA, MAPK1, RBL1, IL1A, CD48, TNFAIP3, TNF, MMP2, ACTA2, GAPDH, COL12A1, CALM2, COL27A1, COL7A1, SREBF1

Column: 12943_2017_732_MOESM1_ESM.xlsx-Additional_file_1_Table_S1-Unnamed_25
Genes (33): CALM3, NODAL, COL8A1, AOAH, NRG1, ERCC4, ACTA1, ITGB5, PTK2, ARPC1B, MS4A6A, F12, COL1A2, TNFRSF9, BMF, LRRC17, DNM1, FN1, CDK5R2, KIF5B, TMEM158, CCN2, ARPC5, STAMBP, COL13A1, ZNF469, HTRA1, PML, EDNRA, EPO, HOMER2, PDGFA, MTA1

Column: 12943_2017_732_MOESM1_ESM.xlsx-Additional_file_1_Table_S1-Unnamed_26
Genes (30): RAD1, LLGL1, COL1A2, DAAM1, EDNRA, CAPG, COL14A1, IER3, HOOK1, GP1BA, NEO1, ACTBL2, E2F1, CDK6, STAT1, JUP, ERCC5, CCL5, EPOR, MYO18B, VCAN, TNIP1, KIF5A, TNC, PXN, COL3A1, TGFB1, SMAD1, F11R, CSPG4

Column: 12943_2017_732_MOESM1_ESM.xlsx-Additional_file_1_Table_S1-Unnamed_27
Genes (33): TPX2, LAMA4, TGFB2, LTB, CDC42EP2, CAPZA1, IFI30, TLN1, PDGFRL, EFNA3, GP1BB, DACT1, L3MBTL4, COL5A1, ERCC6, MSLN, CD248, RAF1, MYC, CTSZ, PLAU, VCAM1, COL15A1, ITGB8, KIF5C, RAD17, IER3, GH1, STAT2, CDKN1A, ACTL7B, TRAF1, NME4

Column: 12943_2017_732_MOESM1_ESM.xlsx-Additional_file_1_Table_S1-Unnamed_28
Genes (33): COL16A1, DDX10, ANGPTL2, LRP1, TGFB3, CLEC11A, UBE2S, GMFG, DHX9, TNFRSF11B, ZFP36, RAD9A, TMOD1, CHKA, RAP1A, IL6, NOTCH3, ERCC8, GALNT5, DOCK2, POLB, EGR3, NOTCH2, CAPZA2, F10, STAT3, GP5, ADGRA2, KLF5, BIN1, SMAD2, GH2, COL5A2

Column: 12943_2017_732_MOESM1_ESM.xlsx-Additional_file_1_Table_S1-Unnamed_29
Genes (31): RELA, COL17A1, ZFP36, ACP3, GHR, GIMAP6, ID1, MYH7, RAPGEF1, STAT4, DKK1, FGFR1, CITED1, KLHL14, NEB, GP6, CAPZB, CXCL8, EXO1, TNF, MSX1, RAC3, MFAP2, LRRC17, TNNC2, PAK2, COL6A1, MAPK1, SCUBE2, DHRS2, RINT1

Column: 12943_2017_732_MOESM1_ESM.xlsx-Additional_file_1_Table_S1-Unnamed_30
Genes (30): GP9, IRAK1, KALRN, COPZ2, RAC1, RHOA, KRT7, VPS45, GZMK, COL18A1, ESPL1, STAT5A, CASK, LUM, AIF1, SFN, GRB2, DOCK2, COL6A2, FANCA, FSHR, MARCKSL1, TPTE, BDKRB1, SMURF2, ANOS1, ZFP36L2, TNNC1, DLX2, CLDND1

Column: 12943_2017_732_MOESM1_ESM.xlsx-Additional_file_1_Table_S1-Unnamed_31
Genes (28): FANCC, GABRR1, TNNI1, IFNA1, SMURF1, ROCK1, F8, DDIT4, STAT5B, DOT1L, TPM1, RAC2, CD2AP, MYH6, HEPH, ADRA2A, GREM1, COL6A3, MMP14, SMC1A, COL19A1, LST1, LUM, DNAJB5, HMMR, ISG15, CALD1, IRF9

Column: 12943_2017_732_MOESM1_ESM.xlsx-Additional_file_1_Table_S1-Unnamed_32
Genes (28): GPR65, COL1A1, DNAJC18, KHSRP, ARAP1, RHOD, ITGBL1, ELN, IFNA10, LUM, SPTB, COL10A1, HSPG2, MYH9, SHC1, LPAR3, DEGS1, CDC42EP3, F9, TNNI2, FANCG, RGS2, NRK, GCGR, COL8A1, EP300, TP53, MMP16

Column: 12943_2017_732_MOESM1_ESM.xlsx-Additional_file_1_Table_S1-Unnamed_33
Genes (29): LILRB2, IBSP, WNT5A, F7, PTGER3, CDH1, GFRA3, DOCK10, MYL6, IFNA13, FEN1, DIXDC1, SFRP4, TP73, DCTN3, COLEC12, COL1A2, H2BC21, FGD5, TNFRSF1B, BMP8A, H2AC18, ENO1, SOS1, LRRC25, MMP19, LY6E, TNNI3, SEMA3F

Column: 12943_2017_732_MOESM1_ESM.xlsx-Additional_file_1_Table_S1-Unnamed_34
Genes (28): IFNA14, GDF5, CCL3, WIPF1, FGF2, PCM1, GHR, SRC, FGD6, SMO, COMP, COL6A1, MMP3, COL20A1, TNNT1, MYL4, RUNX1T1, CD40, TRIAP1, ITGA1, GADD45A, MAFF, MAL2, CLIC4, E2F7, CST1, SPON1, ZNF235

Column: 12943_2017_732_MOESM1_ESM.xlsx-Additional_file_1_Table_S1-Unnamed_35
Genes (29): LCE3D, MMP2, NID2, CD37, TNNT2, CLIC5, CDO1, GADD45G, GGTLC2, ITGA10, MAP2K2, MAP3K20, DNAJA2, CDH11, CCN2, COL21A1, FGD3, EDN1, DCTN4, CDH5, AIF1L, THBS1, IFNA16, TLN1, GLUL, NID1, SKP1, THBS2, MCF2L

Column: 12943_2017_732_MOESM1_ESM.xlsx-Additional_file_1_Table_S1-Unnamed_36
Genes (28): SOD2, TNS1, NME1, IFNA17, MYL5, CTSK, CHRD, BIN2, COL22A1, ITGA11, DUSP5, TPM1, TSC22D3, PIK3R5, GPR88, GTF2H1, CORO1A, MECOM, TNFSF4, MARK4, MGRN1, EFNB2, IL20, LOXL1, NCOR2, THBS2, ARHGEF10L, GPR162

Column: 12943_2017_732_MOESM1_ESM.xlsx-Additional_file_1_Table_S1-Unnamed_37
Genes (27): CXCL12, EGR1, GRM7, TNC, MMP1, MPP7, EGR2, FCER1G, IFNA2, TGFB2, RAMP3, CD36, TNFAIP6, NME2, COL5A2, VCL, GTF2H4, CORO1C, MARK1, GRIA3, MYL3, ITGA2, AQP1, COL23A1, FGD4, GUCY1A2, TPM2

Column: 12943_2017_732_MOESM1_ESM.xlsx-Additional_file_1_Table_S1-Unnamed_38
Genes (27): HPCAL1, TGFB1, CXCL14, SPARC, HMGB1, CFH, RGS1, SCEL, TNFRSF1A, ZYX, COL24A1, CTTNBP2NL, ITGA2B, ELMOD1, IFNA21, NOTCH2, MMP3, MUC1, CDC42EP5, THY1, TPM3, HTR2B, CCR7, EGR3, LDB2, DAG1, IKZF1

Column: 12943_2017_732_MOESM1_ESM.xlsx-Additional_file_1_Table_S1-Unnamed_39
Genes (26): TPM2, MYO9B, DAG1, NUF2, NAGPA, WNT8B, IFNA4, TBX2, COL25A1, CYP1B1, ITGA3, ELOVL2, TYROBP, THBD, HPD, PAK1, EPHA4, LCE2D, TFPI2, ARHGDIB, COX7A1, IMPG2, IFNG, ASPN, DCTN1, TPM4

Column: 12943_2017_732_MOESM1_ESM.xlsx-Additional_file_1_Table_S1-Unnamed_40
Genes (25): VCAN, FKBP7, DAPK1, FARP1, IAPP, PCDHGC3, PARD6B, ESM1, CD36, ELP4, COL26A1, EDIL3, TAOK2, CDKN2B, INSL5, NMB, ACTG2, CCN1, HTRA1, ITGA4, IFNA5, HMGB2, FGL2, ANLN, EPHB2

Column: 12943_2017_732_MOESM1_ESM.xlsx-Additional_file_1_Table_S1-Unnamed_41
Genes (24): FSCN2, FLI1, VCL, ETFB, DAB2, ICAM1, ARPC4, IFNA6, PNMA2, PLAT, CTSK, ADAMTS2, COL27A1, DDR2, PLS1, DCTN2, ITGA5, ETV6, KLF9, CCR5, PDPN, PPP2CB, HUS1, ACTA2

Column: 12943_2017_732_MOESM1_ESM.xlsx-Additional_file_1_Table_S1-Unnamed_42
Genes (26): PDGFRL, PEG10, UXT, PPP1R9A, HNF4A, IGFBP7, IGHMBP2, IFI30, COL7A1, FAP, ETS2, DACT1, COL28A1, FCGR2B, PPP2CA, ARPC5, ITGA6, F2RL1, FSCN1, IRF8, DCTN3, PXN, VIM, KLK14, PLA2G4C, IFNA7

Column: 12943_2017_732_MOESM1_ESM.xlsx-Additional_file_1_Table_S1-Unnamed_43
Genes (26): COL2A1, KRT19, PLPPR4, FBXO32, DYNLL2, F5, PLEC, FBN1, IGFBP7, KAT5, EXOSC10, OLR1, DCN, IFNA8, IL21R, CAPZB, ARFIP2, CALD1, PRKX, RHOA, BASP1, MAFB, PPP2R1A, CXCL2, ITGA7, ARHGAP15

Column: 12943_2017_732_MOESM1_ESM.xlsx-Additional_file_1_Table_S1-Unnamed_44
Genes (25): COL3A1, CCR4, CCL4, SAMD15, EZR, IFNAR1, RHOB, ITGA8, MYO18B, PTGES, COLEC10, COL15A1, DKK3, SH2B3, CALM1, LIG1, INSL4, LLGL1, EVL, MAP2K2, PLA2G4A, EPB41, FGF1, SERPINF1, ID3

Column: 12943_2017_732_MOESM1_ESM.xlsx-Additional_file_1_Table_S1-Unnamed_45
Genes (25): RHOC, CALM2, EPB41L2, SULF1, AMPD1, COL4A1, MYOZ1, RGL1, KRT18, MGLL, FN1, CD40LG, FAP, FAM149B1, ITGA9, MYL9, SMAD5, AOC3, FGF18, SCGB2A1, KDELR3, LIG3, IFNAR2, TNFRSF1B, ITGA3

Column: 12943_2017_732_MOESM1_ESM.xlsx-Additional_file_1_Table_S1-Unnamed_46
Genes (25): FAM3C, RHOG, IFNB1, THRA, SCNN1A, ITGAV, KRT17, LOX, LAMB1, ITIH3, INHBA, CCR3, MMP1, ARPC3, COL3A1, DSE, COL4A2, CALM3, MMP12, DMTN, FLT1, RBX1, SERPINB2, DOCK2, LIG4

Column: 12943_2017_732_MOESM1_ESM.xlsx-Additional_file_1_Table_S1-Unnamed_47
Genes (26): MMP3, F2, MLH1, COL4A3, CD2, LAMC2, PIM2, ESPN, COL4A1, FST, SERPINB8, SOD2, FMO1, CDH11, ITGB1, ADAMTS1, TCAP, RHOQ, FN1, IFNE, CDC42BPG, CCL3L1, ECM2, TSLIG3A, ACTL7A, ARPC2

Column: 12943_2017_732_MOESM1_ESM.xlsx-Additional_file_1_Table_S1-Unnamed_48
Genes (26): EDIL3, ITGB3, ENO3, SLAIN1, EZR, SERPINE2, ACTL7B, MMS19, ACTN2, PRKG1, RND3, MMP9, GYS2, NR4A2, ARHGEF6, FDX1, PITX2, TSC1, IFNG, LARS2, FNIP2, COL4A4, CCR2, SORBS3, CCL3L1, VCAN

Column: 12943_2017_732_MOESM1_ESM.xlsx-Additional_file_1_Table_S1-Unnamed_49
Genes (25): FOXP1, CORO1A, PLXDC1, LEFTY2, FLNA, GABBR2, EDNRA, MNAT1, FKBP2, DCN, TPM1, ITGB4, MOBP, COL4A5, SOX4, BMF, MYH11, RPSA, PPP2R1B, SULF1, IFNGR1, SLC34A2, CX3CR1, KRT15, CCL3L1

Column: 12943_2017_732_MOESM1_ESM.xlsx-Additional_file_1_Table_S1-Unnamed_50
Genes (23): CDC42BPA, LEPR, CNTROB, SREBF1, TFPI, IER2, FRMD4A, IFNGR2, EFEMP1, MSX2, VSIG4, ITGB5, COL5A1, COL4A6, TGFBR2, LY96, MAN1B1, SERPINE1, FOS, FLNB, STK38L, MPG, NFKBIZ

Column: 12943_2017_732_MOESM1_ESM.xlsx-Additional_file_1_Table_S1-Unnamed_51
Genes (24): IFNK, FOSL1, COL5A1, LRRN3, SVIP, CDC42EP3, STMN2, CXCL1, RIPK2, MAPK4, ARL8A, LYZ, MRE11, CEMIP, EMILIN1, FSCN1, SNAP23, FUT4, AMHR2, COL6A3, SPARC, SPTA1, MYH1, ITGB6

Column: 12943_2017_732_MOESM1_ESM.xlsx-Additional_file_1_Table_S1-Unnamed_52
Genes (24): ITGAL, TANK, ARL8B, MYH2, HAP1, ENPP2, GHSR, IFNW1, COMMD5, NFE2L1, SSR1, ITGB7, GADD45B, COL5A2, MAPK9, MICAL2, LTBP1, THBS1, GADD45A, TAPBP, SGCD, MSH2, OLFML2B, FSCN2

Column: 12943_2017_732_MOESM1_ESM.xlsx-Additional_file_1_Table_S1-Unnamed_53
Genes (21): ABL1, COL5A3, GLOD4, FYB1, EPYC, MYO1A, TFAP2C, LEFTY1, TCF7L2, TNFAIP3, TCP11L2, ITGB8, MSH3, IL10, MYH4, NNMT, BIN1, PLA2G2E, GAS1, COL3A1, SPTBN1

Column: 12943_2017_732_MOESM1_ESM.xlsx-Additional_file_1_Table_S1-Unnamed_54
Genes (24): MSH5, F13A1, TGFB1, GNG11, GAS2, KIF4A, PLPPR4, EPB41, MYO1D, AMH, COL1A1, SPARC, RNASE6, GOPC, TMPRSS3, TIMP1, IL10RA, LAMA1, ETV1, CDC42BPB, PLA2G2D, NRCAM, CTDSP1, COL6A1

Column: 12943_2017_732_MOESM1_ESM.xlsx-Additional_file_1_Table_S1-Unnamed_55
Genes (24): RHOJ, FADS3, RFLNB, AIF1L, DCBLD2, LAMA2, FSCN2, IL10RB, LOXL1, TIMP3, TPD52, NET1, GPR161, TGFB1, TMEM158, RCN3, COL6A2, MSH6, GSN, OSR2, TGFBR1, NSMAF, GNL1, OLFML1

Column: 12943_2017_732_MOESM1_ESM.xlsx-Additional_file_1_Table_S1-Unnamed_56
Genes (22): SMAD9, TNFAIP6, MYO1C, ARL6IP5, NTF3, TSPAN12, LIMA1, VCAN, LAMA3, TPST1, NOX1, MUTYH, LMNB1, IL11, IGSF6, CST4, GASK1B, PSTPIP1, GYS2, COL6A3, GPR183, GPSM2

Column: 12943_2017_732_MOESM1_ESM.xlsx-Additional_file_1_Table_S1-Unnamed_57
Genes (24): IL6, NUAK2, IL1A, VEGFB, LAMA4, CST7, P2RX3, NEK2, GGCX, HDAC4, LEFTY2, NBN, SPTBN4, FBN1, COMP, TWIST1, HAP1, NPFFR1, ELMO1, GRB14, IL11RA, VTCN1, WNT2B, COL6A5

Column: 12943_2017_732_MOESM1_ESM.xlsx-Additional_file_1_Table_S1-Unnamed_58
Genes (22): NPY1R, FIBIN, P4HA2, FSCN1, TGFBI, SMAD7, RGS1, WASF3, NHEJ1, HGF, KLHL27, DUSP1, IL12A, MSR1, C3AR1, DAG1, LAMA5, ZYX, HDLBP, COL6A6, GZMK, ZFP36

Column: 12943_2017_732_MOESM1_ESM.xlsx-Additional_file_1_Table_S1-Unnamed_59
Genes (23): WASF1, SERPINB7, HAS2, PCDH7, IQGAP1, FILIP1L, LAMB1, ACHE, NR4A1, GIMAP5, MYL11, FGR, MYBPH, IL12B, COL7A1, ZNF548, ZFP36L2, ROCK2, MYO9B, LOX, FOSB, HSPA2, NTHL1

Column: 12943_2017_732_MOESM1_ESM.xlsx-Additional_file_1_Table_S1-Unnamed_60
Genes (20): IQGAP2, HBEGF, TMSB4X, CCL3, ACTG2, TGFB3, SELL, LAMB2, PREX1, GAS2, NR4A3, FLRT2, PCDHB8, OGG1, ABCA6, IL12RB1, COL8A1, CAPZB, HHEX, HTR1E

Column: 12943_2017_732_MOESM1_ESM.xlsx-Additional_file_1_Table_S1-Unnamed_61
Genes (19): NRP1, MICAL1, ITGAM, KALRN, LAMB3, PXN, ADORA2A, RAB31, HEY1, IFNAR1, SMAD6, IL12RB2, KCNJ2, PARP1, TNNI3, PDGFB, COL8A2, FN1, BCAR1

Column: 12943_2017_732_MOESM1_ESM.xlsx-Additional_file_1_Table_S1-Unnamed_62
Genes (17): KLHL2, TRAF3IP3, PABPC4, KYNU, IL13, COL9A1, WASF2, PDGFC, MAF, INHBA, LAMB4, PARP3, HIC1, BMPR2, NTRK2, DMTN, FNDC1

Column: 12943_2017_732_MOESM1_ESM.xlsx-Additional_file_1_Table_S1-Unnamed_63
Genes (18): LAMC1, IL13RA1, POSTN, OGN, MROH9, ITGA4, PMS1, SAC3D1, LIPG, KLHL20, ITM2A, GDF6, LATS1, HOXB13, FRMD6, JOSD1, COL9A2, HIVEP2
